Paper: PMC10817042
Source: Rummagene, which extracts columns of genes from supplementary tables. Genes are given as human symbols even where the study used another organism, and not in the table's order.

Column: medi-103-e37094.nxml-Table_3-Target
Genes (8): AKT1, EGFR, ESR1, IL6, JUN, MYC, TNF, TP53
